Source: Rummagene, which extracts columns of genes from supplementary tables. Genes are given as human symbols even where the study used another organism, and not in the table's order.

Genes (6): GDF2 SMAD5 NOTCH3 CPS1 BMPR2 TBX4
Column: genes-11-01158.nxml--cDNA_and_Protein_Position

Paper: PMC7650688
